Paper: PMC9459040
Source: Rummagene, which extracts columns of genes from supplementary tables. Genes are given as human symbols even where the study used another organism, and not in the table's order.

Column: fphys-13-955538.nxml--Primer
Caption: and expressed as fold change (f.c.). Forward and Reverse primer sequences are show in **Table 2**  Primer sequencesβ-ActinKLF2eNOSNRF2NQO1KLF15E CadherinKLF4CTGF
Genes (6): NQO1, KLF15, KLF4, CCN2, NOS3, KLF2
